Source: Rummagene, which extracts columns of genes from supplementary tables. Genes are given as human symbols even where the study used another organism, and not in the table's order.

Genes (9): ATG16L1, CCAR1, EGR1, ESCO2, GAPDH, MESD, NMNAT2, SLC5A10, TFR2
Column: v1.xml-Table_2-Gene_Symbol

Paper: PMC13667259
